Paper: PMC5904989
Source: Rummagene, which extracts columns of genes from supplementary tables. Genes are given as human symbols even where the study used another organism, and not in the table's order.

Column: 12885_2018_Article_4350.nxml--Gene
Caption: Premix Ex Taq (Takara). The primers used in this study are listed in Table **2**  The primers for real-time PCR and semi-quantitative RT-PCR used in this studyACTBHES1NOTCH1CCND1Ki67KRT14IGFBP7PSCAS100A2C9ORF3MMP9
Genes (9): ACTB, CCND1, HES1, IGFBP7, KRT14, MMP9, NOTCH1, PSCA, S100A2
